Paper: PMC8486213 (part 2 of 18)
Gene lists read by software from the paper's tables and supplementary files (Rummagene). Names were converted to human gene symbols, whatever the organism studied; row order is not kept.

Column: CAS-112-4377-s001.xlsx-Supplementary_Table_8-Unnamed_7
Caption: Research [JFCR]. Clinical information of samples analyzed in this study is shown in Table **[Link]**  Supplementary Material  Click here for additional data file
Genes (703): A2M, AADAT, AANAT, ABAT, ABCA10, ABCB1, ABCC1, ABCD1, ABL1, ABLIM3, ACACA, ACADL, ACADM, ACAN, ACOT2, ACOX1, ACP3, ACSL3, ACSL5, ACSM1, ADAM2, ADCY1, ADCY2, ADCY3, ADCY5, ADCY6, ADCY7, ADCY8, ADCY9, ADH1B, ADH7, ADSS2, AGO2, AGO4, AGPAT1, AKAP13, AKR1B10, AKR1C4, AKR1D1, AKT1, AKT2, ALAD, ALDH1B1, ALDH2, ALDOC, ALG3, AMACR, AMOT, AMPD1, AMY2B, ANAPC1, ANAPC4, ANAPC5, AP1B1, AP2A1, AP2A2, APC, APOB, APOC2, APP, APPL1, AQP5, AR, ARCN1, ARF6, ARG2, ARHGEF6, ARSH, ATF2, ATF6, ATM, ATP11A, ATP11B, ATP2B2, ATP5F1B, ATP6V0A4, ATP6V0D2, ATR, AXIN2, B3GAT2, B3GNT2, B3GNT7, BAAT, BHLHE41, BIRC3, BIRC5, BLNK, BMAL1, BMPR2, BRF1, BTC, BTLA, C1QA, CA3, CACNB3, CACNB4, CALCRL, CALM1, CASP8, CAT, CCL2, CCL27, CCL3, CCNA2, CCND1, CCR2, CCT4, CCT8, CD3D, CD46, CD80, CDC26, CDH7, CDIPT, CDK1, CDK5, CDK6, CDK8, CDKN1A, CDKN1B, CDKN2A, CEBPB, CENPA, CENPI, CETN2, CFB, CFD, CHMP2B, CHRNA7, CHRNB2, CHST11, CHSY1, CHUK, CKS1B, CLDN1, CLDN19, CLTA, CLTC, CNPY3, COL1A1, COL1A2, COL3A1, COL4A2, COL6A1, COPB1, COX5B, COX6B1, COX7C, CREB1, CRK, CRY2, CSK, CSNK1G2, CSNK2A2, CSTF2, CSTF3, CTNNB1, CTSA, CXCL1, CYB5A, CYBB, CYP11A1, CYP11B1, CYP1A2, CYP27A1, CYP2B6, CYP2J2, CYP7A1, CYP8B1, DARS1, DBF4, DCLRE1B, DCP2, DCPS, DCTN2, DCTN6, DEFB129, DES, DFFB, DGKB, DGKD, DHCR7, DIO1, DIS3, DNA2, DNM1, DPYS, DPYSL3, DROSHA, DSG3, DTX1, DTX2, DUSP3, DUSP6, DUSP7, DYNLL2, E2F2, E2F3, E2F5, ECI2, ECT2, EDC4, EEF1A1, EEF2K, EIF4A1, EIF4A2, EIF4B, EIF4E, EIF4G1, ELK1, ENO2, ENO3, ENPP6, EP300, EPO, ERBB4, ERCC1, ERCC2, ERCC3, ERCC4, ERCC6, ERCC8, ERO1A, ESR1, ETNK2, EXOSC2, EXOSC7, EXOSC8, F11, F8, F9, FADS1, FANCF, FAU, FBP1, FBP2, FBXO5, FBXW11, FDFT1, FFAR1, FGA, FGD4, FGF1, FGF2, FGF3, FGF5, FGF6, FGF7, FGF8, FGF9, FGR, FH, FN1, FOXA2, FRS3, FURIN, FUT9, FXYD4, FYN, FZD10, FZD4, GABRA4, GABRA5, GAD1, GADD45B, GALNT16, GALNT5, GATA4, GBA1, GBGT1, GCG, GCH1, GCLC, GGT1, GHR, GHRH, GJA3, GLRX, GLUD2, GMDS, GMPS, GNA11, GNAI1, GNAI2, GNAT1, GNB1, GNB2, GNB5, GNG3, GNG4, GNRHR, GOT1, GP1BB, GPAM, GPC3, GPC4, GRAP, GRB2, GRIA1, GRIK4, GRIN1, GRIN2B, GRIN2C, GRIN2D, GRK2, GRK3, GRM4, GSTT2, GSTZ1, GTF2B, GTF2F1, GTF2F2, GTF2H1, GUCY1A2, GZMB, H1-4, H2AC7, H2AC8, H2BC1, H2BC26, H3C14, H3Y2, H4C16, HADH, HAO1, HAS3, HEXA, HEXB, HGF, HLA-B, HLA-DQA1, HLA-DQA2, HLA-DRB1, HLA-DRB3, HLA-G, HMBS, HMGB1, HNRNPD, HPD, HRAS, HSD11B1, HSD17B10, HSD17B4, HSD3B1, HSP90AB1, HSPA8, HTR2A, HUS1, HUWE1, HYAL1, HYAL3, IFI35, IFITM2, IFNA1, IFNA2, IFNA5, IFNA6, IGF1, IGF1R, IGF2BP1, IGFBP2, IGFBP4, IKBKB, IL1A, IL2, IL3, IMPDH1, INHBB, INHBC, INS, IRAK1, IRAK2, IRF3, IRF7, ITGA2B, ITGAL, ITPR2, JAK2, JAK3, JMJD7-PLA2G4B, KCNG2, KCNK4, KCNMB1, KCNV2, KIF20A, KIF26A, KLB, KLK2, KLRC2, KRAS, LARS1, LAT, LCK, LCLAT1, LDLRAP1, LEF1, LEP, LHB, LIG1, LIG4, LILRB5, LIMS1, LMOD1, LPL, LTB4R2, MAD2L1, MAFA, MALT1, MAN1B1, MAOA, MAP2K1, MAP3K7, MAPK1, MAPK11, MAPK13, MAPK14, MAPK3, MAPK9, MARCKS, MCM2, MCM7, METTL6, MFSD8, MGAT4A, MGAT5, MMP14, MRC1, MSH2, MTHFS, MTM1, MTOR, MUTYH, MVK, MYH3, MYH6, MYL12B, NCAN, NCBP2, NCK1, NCOA6, NDUFA5, NDUFA9, NDUFS7, NELFCD, NET1, NEU4, NFIB, NFYB, NGF, NGFR, NHEJ1, NKX3-1, NKX6-1, NNT, NOP56, NOS3, NOTCH1, NOTCH2, NOTCH3, NOTCH4, NR5A2, NRAS, NRCAM, NRG1, NT5E, NTHL1, NUDT19, NUDT21, NUMA1, NUP188, NUP210, NUP35, NUP42, NUP50, OAZ2, OCLN, OCRL, ODC1, OPLAH, OR51S1, ORC1, ORC2, ORC3, ORC5, P2RY10, P2RY2, PACS1, PAK4, PAK6, PANK3, PARP1, PARS2, PCBP2, PCK1, PCNA, PDHA1, PDIA3, PDIA5, PDK2, PDZK1, PECAM1, PELI2, PGM2, PGM3, PHKB, PI4K2B, PIGF, PIGT, PIK3CB, PIK3R5, PITPNB, PLA2G1B, PLA2G2D, PLA2G3, PLA2G4A, PLA2G4F, PLAT, PLCB1, PLCB3, PLEC, PLG, PLXNA1, PLXNA2, PMM2, PNPT1, POLA2, POLD2, POLD4, POLE2, POLR1A, POLR1D, POLR2D, POLR2F, POLR2H, POLR2I, POLR3A, POLR3F, POLR3H, PPA2, PPARGC1A, PPIA, PPP1CA, PPP2CA, PPP2CB, PPP2R2D, PPP3CC, PPP3R1, PPP3R2, PRKAA1, PRKAB2, PRKACA, PRKAG2, PRKAR2B, PRKCA, PRKCB, PRKCI, PRKCSH, PRKCZ, PRKX, PRPF19, PSEN2, PSENEN, PSIP1, PSMA1, PSMA2, PSMA3, PSMA8, PSMB11, PSME4, PTCH2, PTEN, PTGER4, PTGIR, PTGS2, PTPN1, RAC1, RAD51D, RAF1, RAMP3, RAN, RANBP9, RAPGEF1, RARA, RARB, RASGRP2, RCC1, RDH8, RELA, RFXAP, RGR, RHOA, RIPK2, RND1, RNPS1, RPA4, RPL13A, RPL4, RPS27A, RPS6KA6, RRH, SDS, SEC23A, SEC24B, SEC61B, SEMA4D, SEPHS2, SF3A1, SF3B4, SFRP1, SH2B2, SHC1, SHC3, SIDT1, SIRPG, SLC12A2, SLC13A3, SLC17A7, SLC22A1, SLC22A12, SLC29A1, SLC2A1, SLC36A2, SLC39A3, SLC39A6, SLC43A2, SLC44A3, SLC6A1, SLC6A18, SLC7A11, SLC7A5, SLC7A9, SLCO1B3, SMAD2, SMAD3, SMAD7, SNAP25, SNRPD3, SNRPN, SOCS1, SOCS3, SQLE, SSH2, ST3GAL6, ST6GALNAC3, ST6GALNAC5, ST8SIA6, STAG1, STAG2, STAG3, STUB1, STX6, STX7, STXBP1, SULT1E1, SUMF2, SUPT16H, TAAR1, TAB2, TAB3, TAF1, TAP2, TAS2R42, TBCB, TCIRG1, TFB2M, THEM4, TICAM2, TIRAP, TJP1, TLR3, TLR7, TNF, TNFRSF8, TOB1, TOMM40, TRAM1, TRIM25, TRIM33, TRPC3, TRPC4, TSG101, TUBB4B, TYK2, TYR, UGT1A7, UGT2A1, UGT2B28, UNC5B, UPP2, VAC14, VAV1, VAV3, VCAN, VEGFA, VNN2, WWTR1, XBP1, XDH, XRCC6, XYLT2, YARS2, ZIC2, ZNF263

Column: CAS-112-4377-s001.xlsx-Supplementary_Table_8-Unnamed_8
Caption: Research [JFCR]. Clinical information of samples analyzed in this study is shown in Table **[Link]**  Supplementary Material  Click here for additional data file
Genes (727): ABCA6, ABCA7, ABCA9, ABCD2, ABL1, ABL2, ACADL, ACADM, ACADSB, ACAT2, ACLY, ACOX1, ACSL1, ACSL4, ACTL7B, ACTR1B, ADCY2, ADCY3, ADCY5, ADCY6, ADCY7, ADCY8, ADCY9, ADH1C, ADRA1D, ADRA2A, ADRB3, ADSL, ADSS2, AGER, AGO3, AGPAT1, AGPAT2, AKT1, AKT2, ALAD, ALAS1, ALB, ALDH1A1, ALDH2, ALDH3A1, ALDOA, ALDOB, ALG5, ALKBH2, ALS2, AMACR, AMPD2, ANAPC10, ANAPC2, ANAPC5, ANAPC7, ANXA9, AOC2, AOX1, AP1B1, AP1G1, AP2A2, AP2B1, APAF1, APH1A, APIP, APOA2, APOBEC3G, APOC2, APOC3, APP, AQP6, ARF1, ARFGEF2, ARHGAP35, ARHGEF9, ARSA, ATF6, ATP2B3, ATP2C1, ATP5F1C, ATP5MF, ATP6V1C2, ATP6V1D, B2M, B3GAT1, B3GNT2, B4GALT1, BAD, BCL11A, BHLHE40, BMAL1, BRF1, BTG1, C1QB, C1R, C6, CA2, CA4, CAB39, CACNB3, CACNG1, CALM1, CAP1, CARD11, CASC3, CASP10, CASP3, CASP8, CCL5, CCNA1, CCR3, CCT2, CD207, CD28, CD2BP2, CD80, CD86, CDC20, CDC26, CDH15, CDH8, CDKN1B, CDKN2B, CEBPD, CENPC, CEPT1, CETN2, CFD, CFH, CHEK1, CHN1, CHRM3, CHRNB2, CHRNB3, CHST14, CHSY3, CHUK, CKS1B, CLDN14, CLNS1A, CLP1, CLTC, CNOT10, CNTN1, COL17A1, COL1A2, COL2A1, COL4A1, COL4A3, COL6A3, COMP, COMT, COX6A1, COX6C, CPT2, CREB1, CREB3L4, CREBBP, CRKL, CSK, CSNK2B, CSPG4, CSTF3, CTNNB1, CTSC, CTSG, CTSZ, CXCL1, CXCL8, CYLD, CYP11B1, CYP11B2, CYP1B1, CYP27A1, CYP27B1, CYP2C18, CYP2C19, CYP3A4, CYP4F8, CYP7A1, CYP8B1, CYSLTR1, CYSLTR2, DBP, DCP1B, DCTN2, DEFA1, DEFB1, DGKG, DGKH, DHFR, DHRS3, DIO2, DMD, DNA2, DNM2, DNMT1, DOK1, DPM2, DPYSL4, DSG1, DSP, DTX4, DUSP4, DUSP7, DUT, E2F3, E2F4, ECT2, EEF1B2, EEF2K, EGF, EGR1, EHD1, EHHADH, EIF3E, EIF4A2, EIF4E, EIF4EBP1, EIF4G1, ELK1, ELOVL2, ENPP1, EP300, EPRS1, ERCC2, ERCC3, ERCC4, ERCC5, EREG, ESR2, ETNK1, ETV4, EXOSC2, EXOSC3, EXOSC5, EXOSC6, EXOSC7, EXOSC9, F10, F12, F9, FAM153A, FANCG, FBLIM1, FBP1, FCER1G, FCGR1A, FDPS, FEN1, FES, FGB, FGD2, FGF2, FGF4, FGF6, FGF7, FGF8, FGF9, FGFR3, FGFR4, FKBP9, FLAD1, FMOD, FN1, FOXA3, FPGS, FRS2, FRS3, FTCD, FUT7, FYN, FZD1, FZD6, FZD7, GABARAPL1, GABRA5, GABRA6, GAD2, GADD45A, GADD45B, GALNT13, GALNTL6, GAPDH, GBA1, GBP1, GCG, GCHFR, GCLC, GCLM, GHRHR, GINS2, GJA4, GJB4, GLB1, GLIPR1, GLS2, GLUD1, GNA12, GNAI2, GNAO1, GNAT2, GNB1, GNB2, GNB3, GNB4, GNG4, GNG5, GNS, GOT2, GP5, GP9, GPC5, GPR17, GPX4, GRB2, GRIA1, GRIA2, GRIK5, GRIN1, GRIN2A, GRIN2C, GRIN2D, GRM6, GSK3A, GSN, GSR, GSTO2, GSTT1, GTF2E1, GTF2F2, GTF2H1, GTF2H2, GTF3C2, GUCY1A1, H1-5, H2AC1, H2AC7, H2AX, H2BC1, H2BC26, HACL1, HARS1, HCK, HDAC1, HERC1, HERC5, HEXA, HEXB, HGD, HIF1A, HIF3A, HLA-C, HLA-DPA1, HLA-DQA2, HLA-DRB1, HLA-DRB3, HLA-DRB5, HMGA1, HMGB1, HMGCS1, HMOX1, HPSE, HRAS, HSP90AA1, HSPA1B, HSPG2, HTR2B, HUS1, HYAL1, IDH2, IFNA2, IFNA4, IFNA5, IFNA7, IGF1, IGF2BP3, IGFBP3, IKBKB, IL2, IL21R, IL2RA, IMPDH2, INHBC, INPP5J, INPP5K, INS, INSR, IRAK2, IRF7, IRS1, ITGA1, ITGAM, ITGB3, ITPR3, KCNG2, KCNG3, KCNK9, KCNMB2, KCNMB3, KCNV1, KDELR3, KIF20A, KIF2C, KIF4B, KLKB1, KRAS, KYAT3, LALBA, LAMA1, LAMP2, LARS2, LCT, LEF1, LHB, LIG1, LIG3, LIG4, LILRB4, LIMK1, LIN9, LNPEP, LPCAT4, LSM5, LYN, LZTS1, MAGI2, MAN2A1, MAP2K2, MAP2K4, MAP2K5, MAP3K1, MAP3K20, MAPDA, MAPK1, MAPK13, MAPK14, MAPK3, MAPK8, MASP2, MAX, MBOAT2, MBTPS2, MCM2, MCM3, MCM8, MDH2, MDM2, MEF2A, MEFV, METTL2B, MGAT4B, MMP2, MPG, MRE11, MT-CYB, MTFMT, MTMR2, MYD88, MYH8, MYL11, MYL9, MYO18A, MYO9B, NCAN, NCBP2, NDC80, NDUFS4, NEK2, NELFB, NEU2, NGEF, NLGN1, NMU, NMUR1, NNT, NOTCH3, NOTCH4, NPAS2, NPHP4, NPPA, NRAS, NRG1, NRG4, NT5C1A, NT5C3A, NTF3, NTHL1, NTRK1, NUP188, NUP35, NUP42, NUP50, NUP62, ODC1, OGG1, OR2M2, OR51F2, ORC2, ORC4, ORC6, P2RY4, PAK2, PAK5, PARD3, PAX6, PCSK1, PDE11A, PDHA1, PDHA2, PDHB, PDK3, PELI1, PELI3, PFKFB4, PFKM, PGM1, PGM2, PHKG1, PHOSPHO1, PI4K2A, PIAS3, PIGA, PIGH, PIK3C2A, PIK3R1, PIK3R5, PKP1, PLA2G1B, PLA2G2A, PLA2G2D, PLA2G3, PLA2G4D, PLA2G5, PLCB2, PLCB4, PLCG1, PLK4, PLXNA2, PLXNB3, PMAIP1, PML, PMM1, PMVK, POLA1, POLD3, POLD4, POLE3, POLR1D, POLR2A, POLR2C, POLR2E, POLR2J, POLR3C, POLR3K, POMC, PPARGC1A, PPCS, PPIL2, PPM1A, PPM1L, PPP1CB, PPP1R14A, PPP2CA, PPP2CB, PPP2R1A, PPP2R3B, PPP3CC, PPP3R1, PRIM1, PRKAA2, PRKACB, PRKAG1, PRKCA, PRKCB, PRKCI, PRKG2, PRL, PROC, PROS1, PSEN2, PSIP1, PSMA1, PSMA2, PSMA3, PSMA4, PSMA8, PSMD14, PSME4, PTF1A, PTGER3, PTGFR, PTH2, PTK2, PTPN2, RAB3A, RAD51, RALA, RAMP2, RARB, RASGRP2, RELA, RFC3, RFC4, RFXAP, RHCG, RHD, RHO, RHOA, RICTOR, RIGI, RPL36, RPL5, RPS27A, RPTOR, RRAS2, RRH, RRM2B, RUVBL2, SCP2, SEC11A, SEC23A, SEC31A, SEC61A1, SEC61B, SEC63, SERPIND1, SERPING1, SF3A1, SGPP2, SHC1, SKIL, SLC10A1, SLC13A1, SLC22A1, SLC22A3, SLC26A1, SLC2A2, SLC2A4, SLC32A1, SLC33A1, SLC36A1, SLC39A1, SLC39A2, SLC44A3, SLC6A14, SLC6A2, SLCO4C1, SMAD3, SMAD4, SMURF1, SNAP25, SNRNP200, SNRNP27, SNRPE, SNW1, SPCS1, SPHK2, SPTBN5, SRSF2, ST3GAL1, ST3GAL2, ST6GALNAC4, ST8SIA3, STAB2, STAG2, STAT1, STAT3, STX1A, STX6, SULT1A1, SULT1A2, SUPT16H, SYBU, TAB3, TACR3, TAF9B, TAP2, TAS1R2, TGOLN2, THEM4, TICAM1, TIMM17B, TIMM44, TLR4, TLR8, TMED2, TMPRSS2, TNF, TNFRSF9, TNFSF10, TNN, TNPO1, TNRC6A, TP73, TRAF6, TRDMT1, TRIB3, TRIM28, TRPC5, TRPC6, TUBB2B, TUBB4A, TUBG1, TUBGCP3, U2AF2, UBE2C, UCHL5, UGGT1, UGT1A5, UGT1A6, UNC5C, UPP2, USP18, UXS1, VAMP2, VAV1, VAV3, VCAN, VEGFA, VEGFB, VNN1, VPS4A, WARS1, WASF1, WNT9B, WWTR1, XRCC2, YOD1, ZNF597

Column: CAS-112-4377-s001.xlsx-Supplementary_Table_8-Unnamed_9
Caption: Research [JFCR]. Clinical information of samples analyzed in this study is shown in Table **[Link]**  Supplementary Material  Click here for additional data file
Genes (728): AARS1, ABCA10, ABCA6, ABCA8, ACAA1, ACADM, ACAT1, ACAT2, ACIN1, ACSL3, ACTR1A, ACTR1B, ADAM17, ADAR, ADCY1, ADCY3, ADCY5, ADCY6, ADCY7, ADCY8, ADCY9, ADCYAP1, ADGRG1, ADH1C, ADH4, ADRA1B, ADRA2B, ADRB2, ADSL, ADSS2, AGER, AGGF1, AGO4, AGPAT2, AKR1C3, AKR1D1, AKT2, ALDH1B1, ALDH2, ALDH3A2, ALDOA, ALDOB, AMACR, AMPD3, AMT, ANAPC11, ANAPC4, ANAPC5, ANAPC7, AOC2, AP2A1, AP2B1, AP2M1, AP4B1, APBB1IP, APOA1, APOC3, APOE, APP, APPBP2, AQP4, AQP7, ARFGAP1, ARIH2, ARNT, ARSB, ARSG, ATF2, ATG12, ATIC, ATM, ATP11A, ATP11C, ATP2A1, ATP5F1D, ATP6V0A4, ATP6V1H, AZIN1, B2M, B3GAT1, B3GNT3, B4GALT3, BAD, BCL2, BCOR, BIRC2, BIRC3, BUD23, C1QC, CA5A, CACNB4, CACNG3, CALM1, CAP2, CASP8, CASP9, CAT, CBX3, CCL11, CCL2, CCL3, CCL4, CCL5, CCL7, CCNB1, CCR4, CCR5, CCR9, CCT7, CCT8, CD28, CD36, CD38, CD86, CDC45, CDH9, CDK7, CDKN1A, CDKN2A, CDKN2C, CDS1, CELSR2, CENPA, CFB, CFHR3, CFI, CFL1, CGA, CHAT, CHEK1, CHMP2A, CHN2, CHRNB3, CHRNB4, CHST11, CHST5, CHUK, CKS1B, CLDN15, COL2A1, COL3A1, COL4A2, COL4A4, COMT, COX6B1, COX7B, COXFA4, CPD, CPS1, CPSF1, CREB1, CREBBP, CRY1, CRYL1, CSF2, CSNK1G2, CSNK2A1, CSPG4, CSTF1, CTBP2, CTNNB1, CTSL, CXCL13, CYB5R3, CYP11B2, CYP17A1, CYP1A2, CYP27A1, CYP2A6, CYP2C18, CYP2C8, CYP2U1, CYP39A1, CYP8B1, DAB2, DAPK2, DCK, DCN, DCTN2, DCTN6, DDB1, DEFA3, DEFB4A, DGKH, DHCR24, DHFR, DIDO1, DIO3, DLG1, DLL4, DNASE2, DNM1, DNMT3A, DONSON, DROSHA, DSCAML1, DSG2, DTX2, DUSP3, DUSP6, E2F5, EDEM3, EEF1D, EGF, EGFR, EIF4A1, EIF4B, EIF4EBP1, EIF4G1, ELAVL1, ELK1, ELOVL2, ELOVL5, EP300, ERBB2, ERCC3, ERCC4, ERCC5, ERCC6, ESR1, ESRRA, EXOSC1, EXOSC2, EXOSC3, EXOSC7, EXOSC8, F10, FABP4, FARSA, FASN, FAU, FBXO5, FCER1G, FEN1, FFAR1, FGA, FGD1, FGD2, FGF20, FGF3, FGF5, FGF6, FGF7, FGF8, FGF9, FGFR1, FGFR2, FGG, FMN2, FN1, FRAT2, FRS2, FTH1, FUT2, FUT6, FUT8, FXYD2, FYN, FZD1, FZD7, FZD8, G3BP1, G6PC1, GABRA6, GABRB1, GALNT13, GALNT15, GAPDHS, GATM, GBP2, GBP4, GCG, GCK, GCLM, GGT6, GHRL, GIP, GJA1, GJA5, GLA, GLCE, GLRX, GLS, GLS2, GMPPB, GNA13, GNA15, GNAI3, GNAZ, GNB1, GNB2, GNB3, GNG3, GNG5, GNG7, GP1BA, GP9, GPC1, GPT, GRB2, GREM2, GRIA2, GRIA3, GRIN2A, GRIN2B, GRIN2D, GRM7, GRSF1, GSTK1, GSTP1, GSTZ1, GTF2A1, GTF2A1L, GTF2E2, GTF2F1, GTF2H1, GTF2H2, GTF2H3, GTF2H5, GTF3C2, GUCY1B1, GUK1, GYPA, H1-1, H2AC7, H2AC8, H2AX, H2AZ1, HBEGF, HDAC1, HEMK1, HES1, HEXB, HEY1, HIBADH, HLA-A, HLA-DPB1, HLA-DRB1, HLA-DRB3, HLA-DRB5, HLA-F, HMGCR, HMOX2, HNF4A, HNRNPA3, HPRT1, HSD17B12, HSP90AA1, HSP90B1, HSPA5, HSPA8, HTR2C, HYAL4, IARS1, IDH3A, IDS, IER3, IFI6, IFIT2, IFNA2, IFNA4, IFNA8, IGF1, IGF2BP2, IGFBP4, IKBKG, IL2RA, IL2RB, INHBA, IPO4, IRS1, ISL1, ITGA11, ITGA4, ITGA9, ITGAM, ITGB5, IVD, JAK2, JMJD7-PLA2G4B, JUNB, JUP, KCNH4, KCNH5, KCNK10, KCNMB2, KCNMB4, KIF2C, KIF5B, KITLG, KLB, KLHDC3, KRAS, LATS2, LCK, LEF1, LHB, LHCGR, LIG4, LILRA1, LMOD1, LPAR4, LSM11, LSM4, LSM6, LTF, LUM, LYN, LYVE1, MAP2K1, MAP3K5, MAP3K7, MAPK1, MAPK11, MAPK14, MAPK3, MAPK9, MAT2B, MAVS, MBL2, MBOAT1, MBOAT7, MCM2, MCM3, MCM4, MDH1, MDM2, MED8, MEF2A, MEF2C, MEFV, METTL6, MGAT2, MGAT4A, MGAT5, MIOX, MMP1, MNAT1, MOGS, MPG, MPO, MSH6, MT-CO2, MTMR7, MTOR, MTX2, MUC21, MUTYH, MYH9, MYL1, NAGPA, NBN, NCAN, NCBP2, NCSTN, NDRG1, NDST1, NDUFS1, NDUFS7, NECTIN1, NEFL, NEU1, NEU2, NFKB2, NFKBIA, NLRP1, NMU, NOTCH4, NPAS2, NPFFR2, NPY1R, NR1D1, NRAS, NSDHL, NTRK1, NUDC, NUDT21, NUP205, NUP35, NUP42, NUP43, NUP50, NUP62, NXF1, OGG1, OPN1SW, OR2M7, OR52R1, ORC3, ORC4, ORC5, OSMR, P2RX1, P2RX7, P2RY6, PABPC1, PAK1, PALS1, PANK1, PANK2, PAPOLA, PARVA, PCNA, PCYT2, PDE1A, PDE3B, PDK1, PDK4, PDPK1, PEX1, PEX16, PF4, PFKL, PFKM, PGM2, PHKG2, PHLDA3, PIGC, PIGG, PIGQ, PIK3C2A, PIK3C2G, PIK3CA, PIK3R2, PIK3R4, PIN1, PLA2G12B, PLA2G2A, PLA2G2D, PLA2G2E, PLA2G3, PLA2G4A, PLA2G4B, PLA2G4D, PLA2G4E, PLCB3, PLK1, PLK4, PLOD2, PLXNA3, PLXNC1, PMM1, PMM2, POLA2, POLB, POLD1, POLD4, POLE3, POLR1D, POLR2B, POLR2E, POLR2F, POLR2K, POLR3D, POLR3K, PPA2, PPARA, PPARGC1A, PPP1CA, PPP1CC, PPP2CB, PPP2R1A, PPP2R1B, PPP3R1, PPP3R2, PRIM2, PRKAB1, PRKACG, PRKAG2, PRKAG3, PRKCA, PRLR, PROS1, PRPF8, PSEN1, PSEN2, PSIP1, PSMA1, PSMA2, PSMA3, PSMA4, PSMA5, PSMD4, PSME4, PTGDR, PTGIR, PTPN6, PTS, RAC1, RACGAP1, RAD51, RAD52, RAF1, RALB, RAMP1, RAMP2, RAPGEF1, RAPGEF4, RCHY1, RELA, RFC2, RFC5, RFX5, RGMB, RHEB, RHOA, RHOB, RICTOR, RNF135, RPA1, RPL32, RPS27A, RRM2, RSAD2, SCN10A, SCN3B, SDCCAG8, SEC11A, SEC61G, SEMA4C, SERPINE1, SF3B3, SGMS2, SH2D1B, SH2D2A, SHC3, SHROOM2, SI, SIRPA, SKI, SKIC2, SLC10A2, SLC16A1, SLC16A8, SLC1A1, SLC22A2, SLC22A3, SLC22A7, SLC25A10, SLC26A9, SLC29A4, SLC2A1, SLC2A2, SLC2A3, SLC31A1, SLC39A4, SLC39A5, SLC44A5, SLC6A1, SLC6A20, SLC6A3, SLC7A8, SLC9A1, SLCO1C1, SLK, SMAD4, SMAD7, SMOX, SMS, SMURF1, SNRPF, SNW1, SPDYA, SPO11, SPR, SPTAN1, SRD5A1, SRPRB, ST3GAL5, ST6GAL1, ST6GALNAC2, STAT3, STMN1, STX1A, STX3, STXBP1, SULT1A1, SULT2B1, SYN1, SYNE2, TAB3, TAP1, TAS1R1, TDO2, TGIF2, THEM4, THOP1, TICAM1, TKFC, TLR3, TLR7, TLR9, TNF, TNFSF10, TNNT3, TRADD, TRAF6, TREM2, TRPC6, TUBA1A, TUBA4A, TUBB4B, TUBGCP6, TYMP, TYR, UBA52, UGDH, UGT1A5, UGT1A6, UPB1, VAC14, VANGL1, VARS1, VEGFA, VEGFC, VPS37A, VWF, WARS1, WEE1, WNT9A, XBP1, XDH, XIAP, XRN2, YOD1, ZBTB32, ZNF197, ZWINT

Column: CAS-112-4377-s001.xlsx-Supplementary_Table_8-Unnamed_10
Caption: Research [JFCR]. Clinical information of samples analyzed in this study is shown in Table **[Link]**  Supplementary Material  Click here for additional data file
Genes (739): A2M, ABCA12, ABCA5, ABCA9, ABCC4, ABL1, ABLIM1, ACADS, ACAT1, ACAT2, ACOX2, ACSL5, ACSM1, ACSS2, ACTR1A, ACVR1, ADARB1, ADCY2, ADCY3, ADCY4, ADCY5, ADCY6, ADCY7, ADCY8, ADCY9, ADCYAP1R1, ADD1, ADH1B, ADH6, ADI1, ADRA1A, ADRB3, AGER, AGT, AKAP10, AKR1D1, AKT1, AKT2, ALDH1B1, ALDH2, ALDH3A1, ALDOB, ALDOC, ALG10B, ALOX15, ALPL, AMACR, AMDHD2, ANAPC1, ANAPC11, ANAPC2, ANAPC5, ANAPC7, ANGPT4, AP1G1, AP1S1, AP1S2, AP2A2, APC, APOA2, APOA5, APOE, APPL1, AQP9, ARAP2, ARHGEF9, ASL, ATF2, ATF3, ATM, ATP2A1, ATP5F1E, ATP5PO, ATP6V1A, ATP6V1D, ATP9B, ATRIP, AVP, B3GNT2, B4GALT1, BAD, BAP1, BCAT1, BCHE, BCL3, BHLHA15, BIRC3, BLM, BLNK, BORCS8-MEF2B, C1QA, C1S, C4BPB, C5, CA3, CA6, CACNG1, CACNG2, CACNG8, CALM1, CALM2, CALR, CAP1, CASP10, CCL2, CCL22, CCNB1, CCND1, CCNH, CCR5, CCS, CCT4, CCT5, CD28, CD34, CD80, CD83, CD8A, CDA, CDH10, CDK1, CDK4, CDKN1A, CDKN2B, CDKN2D, CDO1, CENPC, CENPN, CERS3, CETN2, CFTR, CGA, CGN, CHAT, CHEK2, CHMP4A, CHRNB4, CHRND, CHST15, CHSY1, CLDN17, CLDN9, CNOT7, CNTN1, CNTRL, COL1A2, COL4A1, COL4A3, COL4A5, COX6C, COX7C, CP, CPOX, CREB1, CREB3L1, CRMP1, CRY2, CSF2RA, CSH1, CSNK2A2, CSPG4, CSTF1, CSTF2, CTBP1, CTSC, CTSZ, CXADR, CXCR4, CXCR6, CYP17A1, CYP19A1, CYP1A2, CYP27A1, CYP2C18, CYP2C9, CYP3A4, CYP3A7, CYP4A11, CYP8B1, DAPK1, DCN, DCX, DDB2, DDX20, DEFA4, DEFB105A, DGKQ, DGUOK, DHFR, DLL1, DMC1, DNAJC19, DNM1, DNM2, DNMT3B, DNTT, DPM3, DSG3, DUSP3, DUSP4, DUSP6, DUSP7, E2F1, EDEM3, EED, EEF1G, EGF, EGFR, EGLN1, EHMT2, EIF4A2, EIF4E, EIF4G1, EIF4G2, EIF4G3, ELK1, ELOC, ELOVL1, ELOVL5, EP300, EPB41L1, EPN2, EPX, ERBB4, ERCC4, ERCC5, ERCC6, ESRRB, EXOSC1, EXOSC2, EXOSC9, F11, F3, F5, F7, FADS1, FADS2, FAM153A, FARSA, FASN, FBP1, FCER1G, FDPS, FGB, FGD1, FGF10, FGF20, FGF23, FGF4, FGF5, FGF6, FGF8, FGF9, FKBP1A, FNTA, FOS, FOXA2, FOXO1, FTL, FUCA1, FURIN, FUT1, FUT5, FZD7, GABRA1, GABRB1, GABRB2, GBF1, GBP2, GBP5, GCKR, GCNT3, GGT6, GINS4, GIPR, GJA8, GJB6, GK, GLB1, GLCE, GLIPR1, GLP1R, GLS, GLUD1, GMNN, GMPPA, GMPR, GNAQ, GNAS, GNB1, GNB2, GNB3, GNB5, GNG10, GNG3, GNG4, GNG7, GOT1, GP1BB, GPAM, GPC2, GPD1, GPD1L, GPI, GPR119, GRB2, GRIA3, GRIA4, GRIN2B, GRIN2C, GRK3, GRM8, GSS, GSTT2, GTF2A2, GTF2F1, GTF2F2, GTF2H1, GTF2H2, GTF2H3, GTF2H4, GUSB, H2AC25, H2AC7, H2AZ1, H2BC1, H2BC5, H4C16, HAL, HAO2, HCLS1, HEY1, HEY2, HK2, HLA-A, HLA-B, HLA-DQA1, HLA-DRB3, HLA-DRB5, HLA-G, HMGB1, HMGCS1, HMMR, HNF4G, HPSE, HRAS, HS6ST3, HSD17B10, HSD17B4, HSD17B7, HSP90B1, HSPB1, HSPG2, HTR4, HYAL1, HYAL2, ICOSLG, IDH3B, IDO1, IDUA, IFI44L, IFIH1, IFNA1, IFNA10, IFNA2, IFNA5, IFNG, IGF1, IGF2R, IGFBP1, IGFBP5, IKBKB, IL2RB, IL2RG, INPP4B, INPPL1, INS, IRAK3, ITGA1, ITGA2, ITGA3, ITGA4, ITGA9, IYD, JMJD7-PLA2G4B, JUN, JUNB, KARS1, KCNA1, KCNH3, KCNK13, KCNMB1, KIF2A, KLHDC3, KLRD1, KMO, KPNA1, LARS2, LCAT, LCK, LDHC, LDLRAP1, LEF1, LILRB3, LPIN1, LPIN3, LRP2, LSM1, LSM6, LSS, LYN, MAD2L1, MAML3, MAP2K1, MAP2K2, MAP2K3, MAP2K4, MAPDA, MAPK1, MAPK10, MAPK14, MAPK3, MAPK8, MAPK9, MBD4, MBL2, MCM2, MCM3, MCM4, MCM5, MDH1, MED1, MED8, MEF2C, MGAM, MGAT3, MGAT4C, MIB2, MIOX, MIX23, MMP2, MSH3, MT-CYB, MTHFD2L, MTMR4, MTMR6, MTMR7, MTOR, MUC2, MUCL1, MUTYH, MXI1, MYC, MYH11, MYL2, MYO5A, MYO6, NCBP1, NCBP2, NCF2, NCK1, NDN, NDUFA2, NDUFAF4, NFIB, NFKBIA, NFKBIB, NGF, NME1, NOD1, NODAL, NOTCH1, NOTCH4, NPFFR2, NRAS, NRG1, NRP2, NT5C, NT5C1B, NT5M, NTHL1, NUP205, NUP210, NUP88, OAS2, OAZ3, OIP5, OMD, OPN1MW2, OR2T33, OR4X2, ORC1, ORC5, ORC6, OXTR, P2RX7, P2RY1, P2RY11, PAK2, PAK4, PANK4, PARN, PAX6, PCSK1, PDE10A, PDE2A, PDHA2, PDK2, PDP1, PDZK1, PEMT, PFAS, PFKL, PGD, PGM2, PIGF, PIGH, PIGX, PIK3AP1, PIK3C2B, PIK3C3, PIK3CA, PIK3R1, PIK3R5, PIKFYVE, PLA2G1B, PLA2G2E, PLA2G3, PLA2G4A, PLA2G4B, PLA2G5, PLA2G6, PLAAT3, PLCB4, PLCG1, PLK1, PLOD1, PLPP3, PLXNA1, PMF1, PML, POLA1, POLB, POLD2, POLD4, POLR1D, POLR2A, POLR2C, POLR2E, POLR2F, POLR2G, POLR2I, POLR3K, POMP, PPARA, PPIA, PPM1L, PPP1CB, PPP2CA, PPP2R1A, PPP2R1B, PPP2R5D, PPP3CC, PPP3R1, PPP3R2, PRDX1, PRKAB2, PRKACA, PRKAG2, PRKCA, PRKCG, PRKG1, PRKX, PROKR1, PRPF8, PSAT1, PSEN2, PSENEN, PSMA1, PSMA2, PSMA3, PSMA4, PSMA5, PSMA6, PSMA8, PSME4, PTGER1, PTGIS, PTK2, RAC1, RAF1, RALGDS, RAMP1, RAMP3, RASGRF1, RASGRP1, RFC3, RHOB, RHOC, RIPK1, RIPK3, RNF125, ROBO1, ROCK1, RPA1, RPA2, RPL13A, RPN2, RPS10, RPS27A, RPS6, RPS6KA5, RRAGD, RRAS2, RSU1, S100A12, SDCCAG8, SDS, SEC24B, SELENBP1, SEMA4A, SEMA6A, SERPINC1, SERPING1, SF3B1, SH3D19, SHC3, SIPA1, SKP1, SLC13A2, SLC1A5, SLC1A6, SLC22A2, SLC22A4, SLC25A16, SLC25A4, SLC26A7, SLC2A1, SLC2A4, SLC35D1, SLC36A2, SLC37A4, SLC38A3, SLC39A10, SLC39A3, SLC6A11, SLC6A15, SLC6A6, SLC7A11, SLCO1A2, SMAD2, SMG1, SMURF2, SNRPG, SOCS5, SPCS1, SPTAN1, SPTBN4, SPTLC1, SRC, SRD5A2, SRP19, SRPX, ST3GAL1, ST3GAL2, ST8SIA2, STAG2, STARD7, STAT5A, STON1, STRADB, STS, STX11, STX3, STX4, SULT1A3, SUMF2, SUOX, SUPT16H, SYN2, SYNE1, TAB2, TALDO1, TAP1, TAS2R4, TBCA, TBK1, TBXA2R, TDG, THBD, THBS4, THEM4, TJP1, TJP2, TJP3, TLR3, TLR4, TLR8, TNF, TNFSF8, TNNT2, TNRC6B, TPI1, TRAF6, TRPC7, TRPM5, TSC1, TSHB, TSHR, TTK, TUBA1B, TUBA3C, TUBA3D, TUBB3, TUBGCP3, TXNL4A, TYK2, TYMP, TYMS, UBA52, UBE2E3, UBE2N, UBE2T, UGDH, UGT1A1, UGT1A9, UNC5A, VAMP2, VIM, VPS37B, VPS37D, XRN2, YIF1A, YWHAB, ZAP70, ZDHHC21, ZMAT3, ZNF256, ZNF473

Column: CAS-112-4377-s001.xlsx-Supplementary_Table_8-Unnamed_11
Caption: Research [JFCR]. Clinical information of samples analyzed in this study is shown in Table **[Link]**  Supplementary Material  Click here for additional data file
Genes (751): ABCA8, ABCB11, ABCB8, ABCC2, ABCG2, ACADVL, ACAT1, ACAT2, ACSS1, ACTN4, ADAM17, ADCY3, ADCY4, ADCY5, ADCY6, ADCY7, ADCY8, ADCY9, ADD1, ADH1C, ADH7, ADIPOR2, ADM, ADO, ADRA2A, ADRB2, AGER, AGTR1, AGXT2, AHCY, AKT1, AKT2, ALB, ALDH6A1, ALDH7A1, ALDOC, ALG6, ALOX12B, AMOTL2, ANAPC1, ANAPC11, ANAPC4, ANAPC5, ANAPC7, AOC3, AP1B1, AP1M1, AP2B1, AP2M1, AP2S1, APH1B, APOA1, APOB, ARAP1, ARF1, ARHGEF12, ARHGEF18, ARHGEF9, ARSB, ARSG, ARSK, ARSL, ASIC2, ASL, ASNS, ATF1, ATG12, ATM, ATP1A1, ATP2A2, ATP5PB, ATP6V0A1, ATP6V1B1, ATP6V1H, B4GALT1, B4GALT2, B4GALT4, BAAT, BAD, BCAT2, BCL2L11, BCL6, BLOC1S1, BLVRA, BLVRB, BMPR1B, BPNT1, BRAF, BRIP1, C1QB, C2, CA4, CA7, CAB39, CACNG1, CACNG4, CALM1, CALM2, CALM3, CALR, CANX, CASP3, CASQ2, CAT, CBL, CCL20, CCL27, CCL4, CCNB1, CCNE1, CCR6, CCR9, CCT2, CCT5, CD14, CD160, CD274, CD2BP2, CD36, CD3D, CD4, CD44, CD46, CD86, CD8B, CDC25A, CDC37, CDH11, CDH3, CDK1, CDK5, CDKN1B, CDKN2B, CDKN2C, CEBPA, CEP43, CFL1, CHCHD4, CHKA, CHPF2, CHPT1, CHRNA9, CHRND, CHRNE, CHST11, CKAP5, CKB, CKMT1A, CKS1B, CLDN20, CLTCL1, CMA1, CNOT2, COASY, COL4A1, COL4A2, COL4A4, COL5A1, COMT, COPB2, COPE, COX7B, COX8A, CPSF1, CPSF6, CPT2, CREB1, CREBBP, CSF2RB, CSN2, CSNK1D, CSNK1E, CSNK1G1, CSNK2B, CSTF2, CSTF3, CTNNB1, CXCL11, CXCL8, CYP19A1, CYP21A2, CYP2A13, CYP2C18, CYP2D6, CYP7A1, DAD1, DAGLB, DAPK3, DBF4, DCK, DCN, DEFA5, DEFB106A, DGAT2, DHFR, DIS3, DNA2, DNM2, DOCK2, DOLPP1, DPYSL2, DSP, DTNB, DTX1, DUSP3, DUSP4, DUSP6, ECT2, EEF2, EGFR, EIF2AK3, EIF4B, EIF4EBP1, EIF4G1, ELK1, ELOB, ELOVL2, ELOVL4, EME1, ENOPH1, ERBB2, ERCC1, ERCC2, ERCC5, EREG, ESRRG, ETV7, EXOSC1, EXOSC3, EXOSC4, EXOSC5, EXOSC9, EXT1, F12, F2, F5, FADS2, FAR2, FAU, FBXW2, FCER1G, FFAR1, FGF1, FGF10, FGF18, FGF23, FGF5, FGF7, FGF8, FGF9, FGFR1, FGG, FIG4, FLVCR1, FOXA3, FOXO3, FRS2, FUCA2, FURIN, FUT4, FYN, FZD1, FZD9, GABBR1, GABRA2, GABRB2, GABRB3, GALNT10, GAPDH, GAS2, GCG, GCK, GDA, GGCX, GINS1, GJB1, GLB1, GLI1, GLP1R, GLS, GM2A, GMNN, GNAI1, GNAL, GNAS, GNB1, GNB2, GNB3, GNB5, GNG10, GNG3, GNG4, GNG5, GNGT1, GNPDA2, GP5, GPC3, GPC4, GRIA4, GRIN2C, GRIN2D, GRK2, GRP, GSTA1, GSTO1, GSTO2, GSTT1, GTF2B, GTF2F2, GTF2H1, GTF2H2, GTF2H3, GTF2H4, GUSB, GYS1, H2AC8, H2AX, H2BC1, H2BC3, H2BC5, H3C14, H4C16, HAGH, HARS1, HARS2, HCK, HERC2, HEXB, HIBCH, HIF1AN, HK2, HLA-A, HLA-B, HLA-C, HLA-DQA2, HLA-DRB5, HMGB2, HNF1B, HNMT, HPRT1, HRAS, HS3ST3B1, HSD17B4, HSD3B7, HSPA5, HSPA8, HSPG2, HTR5A, HYAL1, HYAL2, IAPP, ICOS, IDH1, IDH3G, IDI1, IFITM1, IFNA1, IFNA14, IFNA4, IFNA6, IFNG, IFNGR1, IGF1, IGF1R, IGFBP3, IGFBP6, IKBKB, IKBKG, IL18, IL1A, IL1B, IL23A, IL2RG, IL3, INHBE, INPP5A, IRAG1, IRAK1, IRAK3, ITGAL, ITGB1, ITGB5, ITK, JAG1, JAG2, JUN, KAT2A, KCNA2, KCNK16, KDELR3, KDSR, KERA, KIF2C, KIF3C, KLB, KLRC1, KPNB1, KYAT1, LCK, LCMT2, LDHC, LDLR, LEF1, LIG1, LPCAT1, LPIN1, LRRC41, LSM3, LUM, LYVE1, M6PR, MAGED1, MAGEL2, MAN1A2, MAP2K1, MAP2K2, MAP2K6, MAP2K7, MAP3K5, MAPK1, MAPK10, MAPK12, MAPK14, MAPK3, MAPK9, MAT1A, MBD4, MCEE, MCM3, MCM4, MCM5, MCM6, MCM8, MDGA1, MED1, MED8, MEF2C, MET, MGAM, MGAT5, MIP, MLH3, MLYCD, MMP13, MMP3, MNAT1, MS4A2, MSMO1, MT-CO1, MTMR2, MTMR6, MTOR, MUC17, MUC4, MVD, MYBL2, MYD88, MYH13, MYL3, MYL6, MYO10, NADSYN1, NCBP2, NCF4, NCOA6, NCSTN, NDUFS8, NEFL, NET1, NEU1, NEU3, NFKBIB, NFKBIE, NLRC4, NME2, NMNAT2, NMT1, NMT2, NOC4L, NOS1, NOS3, NPM1, NRAS, NRG1, NRIP1, NRP1, NSF, NT5C2, NT5E, NTHL1, NUMB, NUP188, NUP205, NUP210, NUP35, NUP43, NUP50, NUP54, OGG1, OGN, OPN4, OR4B1, OR4F5, ORAI1, ORC2, ORC3, ORC6, OTUD5, P2RY13, P2RY2, PAG1, PAK1, PAK2, PANX1, PAPOLA, PCF11, PCSK1, PDE3A, PDGFD, PDIA5, PDK3, PDPK1, PDPR, PDSS2, PF4, PFKFB1, PGF, PGP, PGR, PI4KA, PIGH, PIGO, PIGV, PIK3C2G, PIK3CA, PIK3CB, PIK3CD, PKM, PKMYT1, PLA2G10, PLA2G2A, PLA2G2F, PLA2G3, PLA2G4D, PLA2G4E, PLA2G5, PLA2G6, PLCB4, PLCG1, PLIN2, PLK4, PLTP, PLXNA1, PLXNA2, PLXNC1, PMEPA1, PNMT, PNPLA8, POLA1, POLD1, POLD3, POLD4, POLR1D, POLR2B, POLR2D, POLR2E, POLR2F, POLR2H, POLR2J, POLR3K, POMC, POT1, PPAT, PPOX, PPP1CC, PPP2CA, PPP2CB, PPP2R1B, PPP2R5A, PPP2R5D, PPP3R1, PPP3R2, PRC1, PRDX6, PRIM1, PRKAA1, PRKACB, PRKAG1, PRKCB, PROKR1, PRPF6, PSEN1, PSMA1, PSMA2, PSMA3, PSMA4, PSMA5, PSMA6, PSMA7, PSMA8, PSMD6, PTGER2, PTK2, PTPN6, PTS, PYGB, RAB11A, RAF1, RAMP3, RAP1A, RASGRF2, RASGRP1, RFC2, RFC4, RHOA, RHOC, RHOG, RIPK1, RNF41, RNPS1, ROCK1, RORA, RPA2, RPA3, RPL34, RPL35, RPL36, RPS27A, RPS6KA6, RPS6KB1, RRAS, RXRA, RYR2, S100B, SCG5, SCN1B, SCNN1G, SCP2, SEC61G, SELENOI, SEMA4A, SEMA4D, SH3D19, SKI, SLBP, SLC16A10, SLC16A3, SLC1A7, SLC22A5, SLC25A5, SLC27A4, SLC2A5, SLC35A3, SLC38A3, SLC39A2, SLC39A8, SLC44A1, SLC44A2, SLC47A2, SLC5A8, SLC6A12, SLC6A19, SLC6A7, SLC8A2, SLCO2A1, SMAD2, SMAD3, SMC1B, SMG6, SMURF2, SNF8, SNW1, SOCS2, SORCS3, SOS1, SPC24, SPCS1, SPCS3, SPHK1, SPR, SPTBN1, SRD5A3, SRP54, ST3GAL1, STAMBP, STAT1, STAT5A, STAT5B, STT3A, STX16, STX4, STX5, SULT1C2, SYT1, TAP1, TBCC, TBP, TDG, TDP1, TESK1, TFDP1, TICAM1, TKT, TLR4, TLR9, TMLHE, TNF, TNFSF10, TNFSF13, TNFSF9, TNN, TPI1, TPP1, TRAF3, TRAF6, TRIB3, TRIO, TSC2, TSHB, TSHR, TUBB3, TUBGCP2, TXN, TXNRD1, TYROBP, U2AF2, UBA52, UBE2E3, UBE2K, UBE2N, UCHL5, UGDH, UGT1A4, UGT2A1, UNC13B, UPB1, USP18, USP39, UTS2, VASP, VEGFA, VKORC1, VPS36, VPS45, XBP1, XIAP, XRCC5, YAP1, YARS2, YES1, ZNF443
